Source: Rummagene, which extracts columns of genes from supplementary tables. Genes are given as human symbols even where the study used another organism, and not in the table's order.

Genes (484): ABCA2, ABCB4, ABCD4, ABI2, ABLIM3, ACCS, ACER3, ACSL1, ADAMTS17, ADARB1, ADAT1, AK2, AK9, AKAP9, ALDOA, ALG5, ALG8, ALS2CL, AMDHD2, AMHR2, ANK1, ANK3, ANKAR, ANKHD1, ARB2A, ARHGAP28, ARHGEF6, ARIH2, ARL6IP6, ARPP19, ASB11, ASB15, ATAD3B, ATG13, ATG4A, ATP2C1, ATXN2, BCL2L11, BCL2L13, BCLAF3, BCO2, BIN1, BLCAP, BLTP1, BMAL1, BSCL2, BTN3A2, BTRC, C1R, C1orf162, C1orf167, C3orf18, CAMK2B, CAMK2D, CAMSAP1, CAPRIN2, CCDC28B, CCDC88A, CD36, CD46, CDK16, CDK2, CELF1, CEP120, CEP57L1, CEP70, CEP76, CEP85, CEPT1, CFAP44, CFL2, CGRRF1, CHD3, CHD8, CHRD, CHRND, CIROZ, CLASP2, CLCN1, CLDND1, CLEC16A, CLK4, CLN6, CMC2, CNOT10, CNOT2, COLQ, COQ5, CORO6, CREBBP, CSDE1, CSNK2A1, CTSK, CUTC, CXXC5, DCAF17, DCN, DCTD, DCXR, DEGS1, DGCR6, DHX58, DLG4, DLGAP4, DMD, DNAJB1, DPH2, DTNA, DUS2, DUS4L, DUS4L-BCAP29, DUSP13B, EEF1D, EFS, EGFLAM, EIF4G2, EIF5A, ELP1, ENAH, EPB41L1, EPC1, EPM2A, EPS15L1, ERBIN, ERCC6L2, ERMP1, EWSR1, EXD2, EXD3, EXOG, EYA1, FAM114A2, FASTKD1, FBRSL1, FBXO22, FBXO32, FBXO34, FBXO9, FBXW11, FCHO2, FDPS, FER, FGD4, FGGY, FLNB, FOXP2, FSD2, FYCO1, FYN, GAS2, GFM2, GGT7, GIT2, GMPPA, GMPR2, GORASP1, GOSR1, GPRC5C, GRB10, GREB1L, GRK2, GTF2F1, GTF2F2, GUK1, HADH, HDAC9, HDIP1, HEATR5B, HECTD1, HEXA, HHATL, HJV, HMCN1, HMGA1, HNRNPA1, HNRNPA2B1, HNRNPC, HNRNPDL, HNRNPH1, HSF1, HSPG2, IFITM2, IFNAR2, IFRD2, IFT80, IMMP1L, ITGA7, ITGAE, ITGB6, ITIH4, JAK1, JMJD1C, KANK2, KCTD9, KDM2A, KDM5D, KDM6A, KDM8, KIFC3, KLHDC4, KLHL40, KMT2B, KMT2C, KSR1, KYAT1, LAIR1, LAMP2, LDB3, LIMCH1, LMO7, LPIN1, LRPPRC, LRRFIP1, LTBP3, MAIP1, MAN2C1, MAP4, MBD1, MBNL1, MEAF6, MED12, MED13L, MED19, MED21, MEF2A, MFN2, MICAL3, MICOS10, MICU2, MKS1, MLF1, MLH1, MON1A, MORF4L2, MOSPD1, MPHOSPH9, MRPL23, MRPL55, MSI2, MSRB3, MTIF2, MTRR, MVD, MX1, MYBPC1, MYH11, MYH14, MYL1, MYO19, MYPN, NCOR1, NDRG2, NDUFC1, NEB, NEDD1, NEDD4L, NEK1, NEURL4, NFIX, NME4, NRAP, NUDT13, NUDT17, NUP214, NUPR1, NVL, OBSCN, OBSL1, OPN3, OTUD5, PAFAH2, PALM2AKAP2, PARD3B, PCMTD1, PDE4C, PDE4DIP, PDLIM5, PDLIM7, PDPK1, PEX5, PFKFB1, PHACTR4, PHIP, PHKA1, PHTF2, PICALM, PIDD1, PIGH, PIKFYVE, PKM, PML, PMPCA, PMS2, PNPLA7, POFUT2, POLA1, POLD1, POLG, POLM, POLR1D, POMGNT1, POMT2, PORCN, PPHLN1, PPIP5K1, PPOX, PPP1R3E, PRDX1, PRKAG1, PRKAR1A, PRKCSH, PRMT1, PRMT7, PSIP1, PSMD6, PSMD9, PTBP1, PTBP2, PTK2, PTPRM, PVR, RAB1A, RAB23, RAB30, RAB34, RAB3GAP1, RAF1, RAP1GDS1, RAPGEF6, RAPSN, RB1CC1, RBIS, RESF1, RHBDF1, RHOT2, RIOX2, RNASE1, RNASEH2A, RNASET2, RNF13, RNF14, RNF38, RNF8, RPS12, RPS24, RPS6KC1, RPS9, RTKN, RXRG, RYR1, SAMD4A, SANBR, SAP130, SCAI, SCAPER, SCML1, SCOC, SCRN3, SEC11A, SEC16A, SEC24C, SEC31B, SEMA4D, SEMA6C, SENP6, SEPTIN2, SERPINB6, SF1, SGPL1, SHKBP1, SHOC2, SKP2, SLAIN1, SLC25A19, SLC25A3, SLC25A36, SLC25A37, SLC2A8, SLC37A1, SLC49A3, SLC9D1, SLMAP, SLTM, SMAD4, SMAD5, SMNDC1, SMUG1, SNU13, SPG11, SPIN1, SPRING1, SPTAN1, SRSF11, SRSF2, ST3GAL1, ST7L, STAMBP, STARD3, STAT1, STAU1, SUN1, SUZ12, SVIL, SYNJ2, TACC2, TARS3, TBC1D5, TCF3, TCTN1, TET2, THAP9, THRB, TIAM2, TJAP1, TKT, TMEM185A, TMEM218, TMEM260, TMEM53, TMEM63A, TMOD4, TMUB2, TNNT3, TPGS2, TRAK1, TRANK1, TRDN, TRMT11, TRMT61B, TSLIG1, TSNARE1, TSPAN9, TTC7A, TTI2, TTN, TUBD1, TUT4, TXNDC16, UACA, UGP2, UNC13B, UQCC1, UQCRH, UROD, USP15, USP28, USP40, USP6, USP9Y, VAPA, VCAN, VCPKMT, VPS26A, VPS35, WBP1, WDR27, WDR59, WNK2, XPOT, ZC3H13, ZDHHC16, ZDHHC7, ZFAND4, ZFP2, ZFYVE27, ZHX1, ZMPSTE24, ZMYND12, ZNF106, ZNF207, ZNF232, ZNF302, ZNF384, ZNF438, ZNF493, ZNF530, ZNF532, ZNF605, ZNF658, ZNF662, ZNF786, ZNF846, ZNF875, ZXDC
Column: 424_2026_3221_MOESM1_ESM.xlsx-0_01_IncLevel_D0-3-GeneID

Genes (485): ABCA2, ABCB4, ABCD4, ABI2, ABLIM3, ACCS, ACER3, ACSL1, ADAMTS17, ADARB1, ADAT1, AK2, AK9, AKAP9, ALDOA, ALG5, ALG8, ALS2CL, AMDHD2, AMHR2, ANK1, ANK3, ANKAR, ANKHD1, ARB2A, ARHGAP28, ARHGEF6, ARIH2, ARL6IP6, ARPP19, ASB11, ASB15, ATAD3B, ATG13, ATG4A, ATP2C1, ATXN2, BCL2L11, BCL2L13, BCLAF3, BCO2, BIN1, BLCAP, BLTP1, BMAL1, BSCL2, BTN3A2, BTRC, C1R, C1orf162, C1orf167, C3orf18, CAMK2B, CAMK2D, CAMSAP1, CAPRIN2, CAST, CCDC28B, CCDC88A, CD36, CD46, CDK16, CDK2, CELF1, CEP120, CEP57L1, CEP70, CEP76, CEP85, CEPT1, CFAP44, CFL2, CGRRF1, CHD3, CHD8, CHRD, CHRND, CIROZ, CLASP2, CLCN1, CLDND1, CLEC16A, CLK4, CLN6, CMC2, CNOT10, CNOT2, COLQ, COQ5, CORO6, CREBBP, CSDE1, CSNK2A1, CTSK, CUTC, CXXC5, DCAF17, DCN, DCTD, DCXR, DEGS1, DGCR6, DHX58, DLG4, DLGAP4, DMD, DNAJB1, DPH2, DTNA, DUS2, DUS4L, DUS4L-BCAP29, EEF1D, EFS, EGFLAM, EIF4G2, EIF5A, ELP1, ENAH, EPB41L1, EPC1, EPM2A, EPS15L1, ERBIN, ERCC6L2, ERMP1, EWSR1, EXD2, EXD3, EXOG, EYA1, FAM114A2, FASTKD1, FBRSL1, FBXO22, FBXO32, FBXO34, FBXO9, FBXW11, FCHO2, FDPS, FER, FGD4, FGGY, FLNB, FOXP2, FSD2, FYCO1, FYN, GAS2, GFM2, GGT7, GIT2, GMPPA, GMPR2, GORASP1, GOSR1, GPRC5C, GRB10, GREB1L, GRK2, GTF2F1, GTF2F2, GUK1, HADH, HDAC9, HDIP1, HEATR5B, HECTD1, HEXA, HHATL, HJV, HMCN1, HMGA1, HNRNPA1, HNRNPA2B1, HNRNPC, HNRNPDL, HNRNPH1, HSF1, HSPG2, IFITM2, IFNAR2, IFRD2, IFT80, IMMP1L, ITGA7, ITGAE, ITGB6, ITIH4, JAK1, JMJD1C, KANK2, KCTD9, KDM2A, KDM5D, KDM6A, KDM8, KIFC3, KLHDC4, KLHL40, KMT2B, KMT2C, KSR1, KYAT1, LAIR1, LAMP2, LDB3, LIMCH1, LMO7, LPIN1, LRPPRC, LRRFIP1, LTBP3, MAIP1, MAN2C1, MAP4, MATR3, MBD1, MBNL1, MEAF6, MED12, MED13L, MED19, MED21, MEF2A, MFN2, MICAL3, MICOS10, MICU2, MKS1, MLF1, MLH1, MON1A, MORF4L2, MOSPD1, MPHOSPH9, MRPL23, MRPL55, MSI2, MSRB3, MTIF2, MTRR, MVD, MX1, MYBPC1, MYH11, MYH14, MYL1, MYO19, MYPN, NCOR1, NDRG2, NDUFC1, NEB, NEDD1, NEDD4L, NEK1, NEURL4, NFIX, NME4, NRAP, NUDT13, NUDT17, NUP214, NUPR1, NVL, OBSCN, OBSL1, OPN3, OTUD5, PAFAH2, PALM2AKAP2, PARD3B, PCMTD1, PDE4C, PDE4DIP, PDLIM5, PDLIM7, PDPK1, PEX5, PFKFB1, PHACTR4, PHIP, PHKA1, PHTF2, PICALM, PIDD1, PIGH, PIKFYVE, PKM, PML, PMPCA, PMS2, PNPLA7, POFUT2, POLA1, POLD1, POLG, POLM, POLR1D, POMGNT1, POMT2, PORCN, PPHLN1, PPIP5K1, PPOX, PPP1R3E, PRDX1, PRKAG1, PRKAR1A, PRKCSH, PRMT1, PRMT7, PSIP1, PSMD6, PSMD9, PTBP1, PTBP2, PTK2, PTPRM, PVR, RAB1A, RAB23, RAB30, RAB34, RAB3GAP1, RAF1, RAP1GDS1, RAPGEF6, RAPSN, RB1CC1, RBIS, RESF1, RHBDF1, RHOT2, RIOX2, RNASE1, RNASEH2A, RNASET2, RNF13, RNF14, RNF38, RNF8, RPS12, RPS24, RPS6KC1, RPS9, RTKN, RXRG, RYR1, SAMD4A, SANBR, SAP130, SCAI, SCAPER, SCML1, SCOC, SCRN3, SEC11A, SEC16A, SEC24C, SEC31B, SEMA4D, SEMA6C, SENP6, SEPTIN2, SERPINB6, SF1, SGPL1, SHKBP1, SHOC2, SKP2, SLAIN1, SLC25A19, SLC25A3, SLC25A36, SLC25A37, SLC2A8, SLC37A1, SLC49A3, SLC9D1, SLMAP, SLTM, SMAD4, SMAD5, SMNDC1, SMUG1, SNU13, SPG11, SPIN1, SPRING1, SPTAN1, SRSF11, SRSF2, ST3GAL1, ST7L, STAMBP, STARD3, STAT1, STAU1, SUN1, SUZ12, SVIL, SYNJ2, TACC2, TARS3, TBC1D5, TCF3, TCTN1, TET2, THAP9, THRB, TIAM2, TJAP1, TKT, TMEM185A, TMEM218, TMEM260, TMEM53, TMEM63A, TMOD4, TMUB2, TNNT3, TPGS2, TRAK1, TRANK1, TRDN, TRMT11, TRMT61B, TSLIG1, TSNARE1, TSPAN9, TTC7A, TTI2, TTN, TUBD1, TUT4, TXNDC16, UACA, UGP2, UNC13B, UQCC1, UQCRH, UROD, USP15, USP28, USP40, USP6, USP9Y, VAPA, VCAN, VCPKMT, VPS26A, VPS35, WBP1, WDR27, WDR59, WNK2, XPOT, ZC3H13, ZDHHC16, ZDHHC7, ZFAND4, ZFP2, ZFYVE27, ZHX1, ZMPSTE24, ZMYND12, ZNF106, ZNF207, ZNF232, ZNF302, ZNF384, ZNF438, ZNF493, ZNF530, ZNF532, ZNF605, ZNF658, ZNF662, ZNF786, ZNF846, ZNF875, ZXDC
Column: 424_2026_3221_MOESM1_ESM.xlsx-0_01_IncLevel_D0-3-geneSymbol

Genes (250): ABCA2, ABCB4, ABLIM3, ACER3, ADAMTS17, AK2, AK9, ALG5, ALG8, AMHR2, ANK3, ANKAR, ANKHD1, ARHGAP28, ASB11, ATAD3B, ATG4A, ATXN2, BCLAF3, BCO2, BLTP1, BMAL1, BTN3A2, BTRC, C1orf162, C1orf167, C3orf18, CAMK2B, CAMSAP1, CAPRIN2, CCDC88A, CDK2, CELF1, CEP70, CEP85, CEPT1, CFAP44, CHD8, CHRD, CLCN1, CLEC16A, CLK4, CLN6, CNOT10, CORO6, CSNK2A1, CXXC5, DCAF17, DCN, DGCR6, DHX58, DLG4, DNAJB1, DTNA, DUS2, DUS4L, DUS4L-BCAP29, EEF1D, EFS, EGFLAM, ELP1, EPB41L1, EPM2A, EPS15L1, ERCC6L2, EWSR1, EXD2, EXOG, EYA1, FASTKD1, FBRSL1, FBXW11, FCHO2, FDPS, FER, FGD4, FLNB, FOXP2, FSD2, FYN, GGT7, GIT2, GMPPA, GMPR2, GORASP1, GPRC5C, HDIP1, HEATR5B, HHATL, HMGA1, HNRNPA1, HNRNPA2B1, HNRNPC, HNRNPH1, IFITM2, IFRD2, IMMP1L, ITIH4, JMJD1C, KANK2, KDM8, KSR1, KYAT1, LAMP2, LMO7, LPIN1, MAIP1, MEAF6, MED19, MFN2, MICAL3, MICOS10, MKS1, MLH1, MON1A, MORF4L2, MPHOSPH9, MRPL55, MSI2, MTRR, MX1, MYH14, MYL1, MYPN, NDUFC1, NEB, NEDD1, NEDD4L, NEK1, NEURL4, NME4, NUDT13, NUP214, NVL, OBSL1, OTUD5, PAFAH2, PALM2AKAP2, PARD3B, PCMTD1, PDLIM5, PDPK1, PEX5, PHACTR4, PIDD1, PIKFYVE, POLA1, POLD1, POLG, POLR1D, POMGNT1, POMT2, PORCN, PPHLN1, PPP1R3E, PRDX1, PRKAG1, PRKAR1A, PSIP1, PTBP2, PTK2, PTPRM, PVR, RAB30, RAP1GDS1, RAPGEF6, RESF1, RHOT2, RNASEH2A, RNASET2, RNF38, RPS6KC1, RPS9, RTKN, RXRG, RYR1, SAMD4A, SANBR, SCAI, SCRN3, SEC11A, SEC16A, SEC31B, SEMA6C, SEPTIN2, SERPINB6, SHKBP1, SHOC2, SKP2, SLC25A19, SLC25A36, SLC25A37, SLC49A3, SLC9D1, SLMAP, SLTM, SMNDC1, SPIN1, SPRING1, SPTAN1, ST7L, STAMBP, STARD3, SUN1, SUZ12, TBC1D5, TCF3, THRB, TIAM2, TKT, TMEM185A, TMEM260, TMEM53, TMEM63A, TMUB2, TRAK1, TRANK1, TRMT11, TSLIG1, TTN, TUBD1, TUT4, TXNDC16, UNC13B, UROD, USP15, USP28, USP40, USP9Y, VCAN, VCPKMT, VPS26A, WDR27, WNK2, ZFAND4, ZFP2, ZMPSTE24, ZMYND12, ZNF302, ZNF384, ZNF438, ZNF530, ZNF532, ZNF605, ZNF658, ZNF662, ZNF786, ZNF846, ZNF875, ZXDC
Column: 424_2026_3221_MOESM1_ESM.xlsx-0_05_IncLevel_D0-3-GeneID

Genes (251): ABCA2, ABCB4, ABLIM3, ACER3, ADAMTS17, AK2, AK9, ALG5, ALG8, AMHR2, ANK3, ANKAR, ANKHD1, ARHGAP28, ASB11, ATAD3B, ATG4A, ATXN2, BCLAF3, BCO2, BLTP1, BMAL1, BTN3A2, BTRC, C1orf162, C1orf167, C3orf18, CAMK2B, CAMSAP1, CAPRIN2, CCDC88A, CDK2, CELF1, CEP70, CEP85, CEPT1, CFAP44, CHD8, CHRD, CLCN1, CLEC16A, CLK4, CLN6, CNOT10, CORO6, CSNK2A1, CXXC5, DCAF17, DCN, DGCR6, DHX58, DLG4, DNAJB1, DTNA, DUS2, DUS4L, DUS4L-BCAP29, EEF1D, EFS, EGFLAM, ELP1, EPB41L1, EPM2A, EPS15L1, ERCC6L2, EWSR1, EXD2, EXOG, EYA1, FASTKD1, FBRSL1, FBXW11, FCHO2, FDPS, FER, FGD4, FLNB, FOXP2, FSD2, FYN, GGT7, GIT2, GMPPA, GMPR2, GORASP1, GPRC5C, HDIP1, HEATR5B, HHATL, HMGA1, HNRNPA1, HNRNPA2B1, HNRNPC, HNRNPH1, IFITM2, IFRD2, IMMP1L, ITIH4, JMJD1C, KANK2, KDM8, KSR1, KYAT1, LAMP2, LMO7, LPIN1, MAIP1, MATR3, MEAF6, MED19, MFN2, MICAL3, MICOS10, MKS1, MLH1, MON1A, MORF4L2, MPHOSPH9, MRPL55, MSI2, MTRR, MX1, MYH14, MYL1, MYPN, NDUFC1, NEB, NEDD1, NEDD4L, NEK1, NEURL4, NME4, NUDT13, NUP214, NVL, OBSL1, OTUD5, PAFAH2, PALM2AKAP2, PARD3B, PCMTD1, PDLIM5, PDPK1, PEX5, PHACTR4, PIDD1, PIKFYVE, POLA1, POLD1, POLG, POLR1D, POMGNT1, POMT2, PORCN, PPHLN1, PPP1R3E, PRDX1, PRKAG1, PRKAR1A, PSIP1, PTBP2, PTK2, PTPRM, PVR, RAB30, RAP1GDS1, RAPGEF6, RESF1, RHOT2, RNASEH2A, RNASET2, RNF38, RPS6KC1, RPS9, RTKN, RXRG, RYR1, SAMD4A, SANBR, SCAI, SCRN3, SEC11A, SEC16A, SEC31B, SEMA6C, SEPTIN2, SERPINB6, SHKBP1, SHOC2, SKP2, SLC25A19, SLC25A36, SLC25A37, SLC49A3, SLC9D1, SLMAP, SLTM, SMNDC1, SPIN1, SPRING1, SPTAN1, ST7L, STAMBP, STARD3, SUN1, SUZ12, TBC1D5, TCF3, THRB, TIAM2, TKT, TMEM185A, TMEM260, TMEM53, TMEM63A, TMUB2, TRAK1, TRANK1, TRMT11, TSLIG1, TTN, TUBD1, TUT4, TXNDC16, UNC13B, UROD, USP15, USP28, USP40, USP9Y, VCAN, VCPKMT, VPS26A, WDR27, WNK2, ZFAND4, ZFP2, ZMPSTE24, ZMYND12, ZNF302, ZNF384, ZNF438, ZNF530, ZNF532, ZNF605, ZNF658, ZNF662, ZNF786, ZNF846, ZNF875, ZXDC
Column: 424_2026_3221_MOESM1_ESM.xlsx-0_05_IncLevel_D0-3-geneSymbol

Genes (80): ABLIM3, AK9, ANKAR, BCLAF3, C1orf167, CHRD, CLN6, CSNK2A1, CXXC5, DCAF17, DUS2, EFS, EGFLAM, ELP1, EPB41L1, EPM2A, ERCC6L2, EXOG, FASTKD1, FGD4, FLNB, FOXP2, GMPPA, GPRC5C, HHATL, HNRNPA1, HNRNPA2B1, IFRD2, JMJD1C, LPIN1, MAIP1, MEAF6, MICOS10, NEK1, NME4, NUDT13, PAFAH2, PARD3B, PDLIM5, PHACTR4, PIDD1, PIKFYVE, POLA1, POLG, POMT2, PPHLN1, PVR, RAB30, RPS6KC1, RPS9, RTKN, SCAI, SCRN3, SEC16A, SEPTIN2, SERPINB6, SKP2, SLC25A36, SLC49A3, SPRING1, STARD3, TIAM2, TKT, TMEM260, TMEM53, TRANK1, TRMT11, TUBD1, TXNDC16, USP28, USP40, WDR27, WNK2, ZMYND12, ZNF302, ZNF384, ZNF530, ZNF605, ZNF786, ZNF846
Column: 424_2026_3221_MOESM1_ESM.xlsx-0_10_IncLevel_D0-3-GeneID; 424_2026_3221_MOESM1_ESM.xlsx-0_10_IncLevel_D0-3-geneSymbol

Genes (579): ABCA6, ABLIM3, ACADVL, ACAP1, ACKR1, ACSL1, ACTB, ACYP2, ADAM15, ADAMTS17, ADD1, AFTPH, AGTRAP, AHCTF1, AHCY, AHI1, AK2, AK9, AKAP6, AKAP8L, ALDOA, AMN1, AMPD1, ANAPC16, ANK1, ANK2, ANKRD44, AP1G1, AP1S2, AP4M1, APOC1, ARAP1, ARHGEF2, ASB8, ASCC2, ASL, ATAD1, ATAD3B, ATP1B4, ATP5MC1, ATP5MF, ATP9B, ATXN2, BAZ2A, BBS2, BCAP31, BCAR1, BCL2L11, BGN, BIN1, BLCAP, BMP1, BMP2K, BMPR1A, BTN3A2, BTN3A3, C1R, C3orf18, C6orf136, CA14, CACNA1S, CALD1, CAMK2B, CAMK2D, CAMTA1, CAPN7, CARNS1, CASP7, CBFA2T2, CBR4, CBY1, CCDC28B, CCDC66, CCNB1IP1, CCNL1, CD36, CD40, CD46, CD47, CDK5RAP1, CDK5RAP3, CELF1, CENPN, CEP250, CEP43, CEP63, CEP70, CEP85, CEPT1, CFL2, CGRRF1, CHD4, CHIC1, CHORDC1, CHRD, CHRNA1, CIROZ, CLASP2, CLCC1, CLEC2B, CLN6, CLPTM1, CNIH1, CNOT3, COASY, COL4A4, COMTD1, COPS7A, COPZ2, CORO6, CPLANE1, CPSF7, CRAT, CREM, CRLS1, CTBP1, CTBP2, CTNND1, D2HGDH, DBNL, DCAF8, DCXR, DDIT3, DDX20, DDX39A, DECR1, DENND2C, DHRS4, DHX35, DLG2, DMGDH, DNAJB11, DNM2, DNMT1, DOCK7, DTNA, DTX3, DUS2, DUSP13B, DYSF, EAF2, EFS, EIF4G2, EIF4G3, EIF5A, ELN, ELP1, EME2, EMSY, ENO3, EPB41L1, EPB41L2, EPM2A, EPS15L1, ERCC6L2, ERCC8, ERI3, ESRRG, ETNK1, EXOG, EYA1, EYA3, FAM149A, FAM162A, FAM193A, FBRSL1, FBXO32, FBXO4, FBXO9, FBXW11, FCGRT, FER, FGGY, FIS1, FKRP, FMR1, FNBP1, FOXN3, FRS2, FRY, FSD2, FUCA2, FUZ, FXYD1, G2E3, G3BP2, GBA2, GCOM1, GDAP2, GIT1, GK, GLMP, GMPPA, GNPDA2, GOLGA4, GOLGB1, GPSM2, GREB1L, GRK2, GSK3A, GSN, GUK1, HADH, HAUS4, HDDC2, HERC3, HERC4, HJV, HNRNPA2B1, HNRNPH1, HPS4, HSPH1, HYKK, IDH3B, IDI1, IFFO1, IFI27L1, IFITM1, IFITM2, IFRD2, IFT122, IKBKB, IKZF2, IL10RA, IL32, IMPA1, INCA1, INO80E, INPPL1, INTS8, IQSEC2, ISOC2, ITGB3BP, ITIH4, ITSN2, JADE2, KANSL3, KCTD9, KDM4C, KDM8, KIAA0040, KIAA1328, KLHL8, KMT2C, KMT5C, KRABD3, KRIT1, KSR1, LAMB2, LARS2, LBR, LILRB5, LMO7, LNX1, LRP12, LRPPRC, LRRC57, LRRFIP1, LSP1, LY96, MACF1, MAGED2, MAN2A2, MAP3K7, MAP4, MAP4K1, MAPK14, MAPKAPK5, MARCHF7, MARK3, MARK4, MBNL1, MED17, MEF2C, METTL13, METTL22, MFF, MIA2, MIB2, MICOS10, MINK1, MIPOL1, MIX23, MKS1, MLF1, MLH1, MLLT6, MMP24OS, MORF4L2, MOSPD1, MPP1, MRPS24, MRRF, MSI2, MSRB3, MTCH1, MTFP1, MTFR1L, MTG1, MTO1, MTRF1, MTSS2, MTX2, MYBPC1, MYH11, MYH14, MYL1, MYL6, MYL6B, MYO19, MYO9B, MYOT, MYPN, MYSM1, NAA10, NACA, NAP1L1, NAPRT, NBAS, NDUFS2, NDUFV3, NEB, NEDD1, NEK1, NFKBIL1, NIPA2, NLRP1, NOXA1, NPEPPS, NPL, NPR2, NQO2, NRL, NT5C3A, NUCB2, NXPE3, OBSCN, OCIAD2, OPN3, OSBPL9, OTUD5, PABIR3, PABPC1, PACRGL, PACS2, PAK1, PALM2AKAP2, PARG, PATJ, PAXIP1, PDE2A, PDLIM5, PDLIM7, PFAS, PFN2, PHACTR4, PHKA1, PHPT1, PI4KA, PI4KB, PIGA, PIGT, PKM, PLA2G6, PLAAT4, PLEC, PLEKHM1, PMF1-BGLAP, PMM2, POLG, POLM, POLR2F, POMGNT1, POMT2, PORCN, PPFIA1, PPOX, PPP4R1, PPP6R3, PPRC1, PRKAG1, PRKAR1A, PRMT7, PRPSAP2, PRRC2A, PVR, QKI, RAB18, RAB30, RAB34, RAB3GAP1, RAB3GAP2, RAB4A, RAD51C, RALGPS1, RAPH1, RASGRP2, RBCK1, RDH5, REEP1, RELB, RESF1, RETREG1, RGS3, RHBDD3, RIDA, RMDN1, RNF135, RNFT1, RNMT, RPAIN, RPE, RPS15A, RPS24, RPS6KB1, RPS9, RWDD1, RXRG, RYR1, S100A13, SAMD13, SAMD4A, SANBR, SAP130, SAP30L, SEC11A, SECISBP2, SEMA3G, SEMA4D, SEPTIN1, SERPINB6, SERPINE2, SETD5, SFI1, SGCA, SHOC2, SIRT6, SLC25A19, SLC25A26, SLC25A28, SLC25A3, SLC37A1, SLC37A4, SLC38A6, SLC66A2, SLFN11, SLMAP, SMAD3, SMAD7, SMARCA2, SMC2, SMCO1, SMNDC1, SNAP47, SNCG, SNF8, SNU13, SNX14, SNX21, SNX6, SORBS1, SPAG16, SPG7, SPIRE1, SRA1, SREK1, SSBP4, STAMBP, STARD3, STK3, STK39, STRADA, STRADB, STRIP2, SUZ12, SVIL, SYNPO2, SYTL2, TACC1, TACC2, TAF1D, TAFAZZIN, TARBP2, TATDN3, TBC1D10A, TBC1D14, TBCEL, TCTN1, TEAD3, TECRL, TESC, TEX30, TFRC, TGIF1, THNSL2, THOC5, TM4SF1, TMBIM1, TMEM106B, TMEM216, TMEM218, TMEM234, TMEM25, TMEM260, TMEM53, TMEM59, TMEM68, TMEM70, TMLHE, TMOD4, TMTC4, TNFAIP3, TNFRSF12A, TNIP1, TNNT3, TNRC6A, TOM1L2, TPGS2, TPM1, TRAF3, TRAPPC2, TRIM16, TRIM45, TRIQK, TRMT10B, TRPM4, TRPS1, TSLIG1, TSNARE1, TTN, TUT4, TXNL1, TXNRD3, UBE2K, UBE2V1, UBE3B, ULK3, UNC13B, UROD, UROS, USP25, USP28, USP31, USP39, USP54, USP6, UTP23, VAPA, VCL, VPS26C, VPS8, VSIG4, WDR73, WNK1, XIAP, XRRA1, YBX3, ZBTB20, ZDHHC3, ZEB1, ZNF140, ZNF207, ZNF30, ZNF302, ZNF317, ZNF337, ZNF350, ZNF419, ZNF436, ZNF480, ZNF521, ZNF567, ZNF568, ZNF772, ZNF786, ZNF846, ZNF875, ZNF880, ZNG1E
Column: 424_2026_3221_MOESM1_ESM.xlsx-0_01_IncLevel_D0-14-GeneID

Genes (582): ABCA6, ABLIM3, ACADVL, ACAP1, ACKR1, ACSL1, ACTB, ACYP2, ADAM15, ADAMTS17, ADD1, AFTPH, AGTRAP, AHCTF1, AHCY, AHI1, AK2, AK9, AKAP6, AKAP8L, ALDOA, AMN1, AMPD1, ANAPC16, ANK1, ANK2, ANKRD44, AP1G1, AP1S2, AP4M1, APOC1, ARAP1, ARHGEF2, ASB3, ASB8, ASCC2, ASL, ATAD1, ATAD3B, ATP1B4, ATP5MC1, ATP5MF, ATP9B, ATXN2, BAZ2A, BBS2, BCAP31, BCAR1, BCL2L11, BGN, BIN1, BLCAP, BMP1, BMP2K, BMPR1A, BTN3A2, BTN3A3, C1R, C3orf18, C6orf136, CA14, CACNA1S, CALD1, CAMK2B, CAMK2D, CAMTA1, CAPN7, CARNS1, CASP7, CAST, CBFA2T2, CBR4, CBY1, CCDC28B, CCDC66, CCNB1IP1, CCNL1, CD36, CD40, CD46, CD47, CDK5RAP1, CDK5RAP3, CELF1, CENPN, CEP250, CEP43, CEP63, CEP70, CEP85, CEPT1, CFL2, CGRRF1, CHD4, CHIC1, CHORDC1, CHRD, CHRNA1, CIROZ, CLASP2, CLCC1, CLEC2B, CLN6, CLPTM1, CNIH1, CNOT3, COASY, COL4A4, COMTD1, COPS7A, COPZ2, CORO6, CPLANE1, CPSF7, CRAT, CREM, CRLS1, CTBP1, CTBP2, CTNND1, D2HGDH, DBNL, DCAF8, DCXR, DDIT3, DDX20, DDX39A, DECR1, DENND2C, DHRS4, DHX35, DLG2, DMGDH, DNAJB11, DNM2, DNMT1, DOCK7, DTNA, DTX3, DUS2, DYSF, EAF2, EFS, EIF4G2, EIF4G3, EIF5A, ELN, ELP1, EME2, EMSY, ENO3, EPB41L1, EPB41L2, EPM2A, EPS15L1, ERCC6L2, ERCC8, ERI3, ESRRG, ETNK1, EXOG, EYA1, EYA3, FAM149A, FAM162A, FAM193A, FBRSL1, FBXO32, FBXO4, FBXO9, FBXW11, FCGRT, FER, FGGY, FIS1, FKRP, FMR1, FNBP1, FOXN3, FRS2, FRY, FSD2, FUCA2, FUZ, FXYD1, G2E3, G3BP2, GBA2, GCOM1, GDAP2, GIT1, GK, GLMP, GMPPA, GNPDA2, GOLGA4, GOLGB1, GPSM2, GREB1L, GRK2, GSK3A, GSN, GUK1, HADH, HAUS4, HDDC2, HERC3, HERC4, HJV, HNRNPA2B1, HNRNPH1, HPS4, HSPH1, HYKK, IDH3B, IDI1, IFFO1, IFI27L1, IFITM1, IFITM2, IFRD2, IFT122, IKBKB, IKZF2, IL10RA, IL32, IMPA1, INCA1, INO80E, INPPL1, INTS8, IQSEC2, ISOC2, ITGB3BP, ITIH4, ITSN2, JADE2, KANSL3, KCTD9, KDM4C, KDM8, KIAA0040, KIAA1328, KLHL8, KMT2C, KMT5C, KRABD3, KRIT1, KSR1, LAMB2, LARS2, LBR, LILRB5, LMO7, LNX1, LRP12, LRPPRC, LRRC57, LRRFIP1, LSP1, LY96, MACF1, MAGED2, MAN2A2, MAP3K7, MAP4, MAP4K1, MAPK14, MAPKAPK5, MARCHF7, MARK3, MARK4, MBNL1, MED17, MEF2C, METTL13, METTL22, MFF, MIA2, MIB2, MICOS10, MINK1, MIPOL1, MIX23, MKS1, MLF1, MLH1, MLLT6, MMP24OS, MORF4L2, MOSPD1, MPP1, MRPS24, MRRF, MSI2, MSRB3, MTCH1, MTFP1, MTFR1L, MTG1, MTO1, MTRF1, MTSS2, MTX2, MYBPC1, MYH11, MYH14, MYL1, MYL6, MYL6B, MYO19, MYO9B, MYOT, MYPN, MYSM1, NAA10, NACA, NAP1L1, NAPRT, NBAS, NDUFS2, NDUFV3, NEB, NEDD1, NEK1, NFKBIL1, NIPA2, NLRP1, NOXA1, NPEPPS, NPL, NPR2, NQO2, NRL, NT5C3A, NUCB2, NXPE3, OBSCN, OCIAD2, OPN3, OSBPL9, OTUD5, PABIR3, PABPC1, PACRGL, PACS2, PAK1, PALM2AKAP2, PARG, PATJ, PAXIP1, PDE2A, PDLIM5, PDLIM7, PFAS, PFN2, PHACTR4, PHKA1, PHPT1, PI4KA, PI4KB, PIGA, PIGT, PKM, PLA2G6, PLAAT4, PLEC, PLEKHM1, PMF1-BGLAP, PMM2, POLG, POLM, POLR2F, POMGNT1, POMT2, PORCN, PPFIA1, PPOX, PPP4R1, PPP6R3, PPRC1, PRKAG1, PRKAR1A, PRMT7, PRPSAP2, PRRC2A, PVR, QKI, RAB18, RAB30, RAB34, RAB3GAP1, RAB3GAP2, RAB4A, RAD51C, RALGPS1, RAPH1, RASGRP2, RBCK1, RDH5, REEP1, RELB, RESF1, RETREG1, RGS3, RGS5, RHBDD3, RIDA, RMDN1, RNF135, RNFT1, RNMT, RPAIN, RPE, RPS15A, RPS24, RPS6KB1, RPS9, RWDD1, RXRG, RYR1, S100A13, SAMD13, SAMD4A, SANBR, SAP130, SAP30L, SEC11A, SECISBP2, SEMA3G, SEMA4D, SEPTIN1, SERPINB6, SERPINE2, SETD5, SFI1, SGCA, SHOC2, SIRT6, SLC25A19, SLC25A26, SLC25A28, SLC25A3, SLC37A1, SLC37A4, SLC38A6, SLC66A2, SLFN11, SLMAP, SMAD3, SMAD7, SMARCA2, SMC2, SMCO1, SMNDC1, SNAP47, SNCG, SNF8, SNU13, SNX14, SNX21, SNX6, SORBS1, SPAG16, SPG7, SPIRE1, SRA1, SREK1, SSBP4, STAMBP, STARD3, STK3, STK39, STRADA, STRADB, STRIP2, SUZ12, SVIL, SYNPO2, SYTL2, TACC1, TACC2, TAF1D, TAFAZZIN, TARBP2, TATDN3, TBC1D10A, TBC1D14, TBCEL, TBCEL-TECTA, TCTN1, TEAD3, TECRL, TESC, TEX30, TFRC, TGIF1, THNSL2, THOC5, TM4SF1, TMBIM1, TMEM106B, TMEM216, TMEM218, TMEM234, TMEM25, TMEM260, TMEM53, TMEM59, TMEM68, TMEM70, TMLHE, TMOD4, TMTC4, TNFAIP3, TNFRSF12A, TNIP1, TNNT3, TNRC6A, TOM1L2, TPGS2, TPM1, TRAF3, TRAPPC2, TRIM16, TRIM45, TRIQK, TRMT10B, TRPM4, TRPS1, TSLIG1, TSNARE1, TTN, TUT4, TXNL1, TXNRD3, UBE2K, UBE2V1, UBE3B, ULK3, UNC13B, UROD, UROS, USP25, USP28, USP31, USP39, USP54, USP6, UTP23, VAPA, VCL, VPS26C, VPS8, VSIG4, WDR73, WNK1, XIAP, XRRA1, YBX3, ZBTB20, ZDHHC3, ZEB1, ZNF140, ZNF207, ZNF30, ZNF302, ZNF317, ZNF337, ZNF350, ZNF419, ZNF436, ZNF480, ZNF521, ZNF567, ZNF568, ZNF772, ZNF786, ZNF846, ZNF875, ZNF880, ZNG1E
Column: 424_2026_3221_MOESM1_ESM.xlsx-0_01_IncLevel_D0-14-geneSymbol

Genes (293): ABLIM3, ACKR1, ADAMTS17, AGTRAP, AK2, AK9, AKAP8L, ALDOA, ANAPC16, AP1G1, AP4M1, APOC1, ASL, ATAD3B, ATP1B4, ATXN2, BAZ2A, BIN1, BLCAP, BMP1, BTN3A2, C6orf136, CAMK2B, CAMTA1, CAPN7, CASP7, CBFA2T2, CBY1, CCNB1IP1, CD36, CDK5RAP3, CENPN, CEP250, CEP63, CEP85, CEPT1, CHD4, CHRNA1, CLEC2B, CLN6, CNOT3, COL4A4, CORO6, CREM, CTNND1, DBNL, DCAF8, DCXR, DDIT3, DDX20, DHRS4, DHX35, DLG2, DMGDH, DNAJB11, DNM2, DNMT1, DTNA, DTX3, DUS2, DUSP13B, EAF2, ELN, ELP1, EME2, EMSY, EPB41L1, EPB41L2, EPS15L1, ERCC6L2, ERI3, ESRRG, ETNK1, EXOG, EYA1, FAM193A, FBRSL1, FBXO4, FBXW11, FER, FGGY, FKRP, FMR1, FNBP1, FRS2, FSD2, FUCA2, FUZ, FXYD1, G2E3, G3BP2, GCOM1, GLMP, GMPPA, GNPDA2, GOLGB1, GPSM2, GSN, HADH, HNRNPA2B1, HYKK, IDI1, IFFO1, IFITM1, IFRD2, IKZF2, IL32, INCA1, INTS8, IQSEC2, ITGB3BP, ITSN2, KCTD9, KDM8, KMT2C, KMT5C, KRABD3, KRIT1, KSR1, LBR, LILRB5, LNX1, LRPPRC, LY96, MACF1, MAGED2, MAN2A2, MAP4K1, MAPKAPK5, MARK4, MIX23, MKS1, MLF1, MMP24OS, MSI2, MSRB3, MTFP1, MTRF1, MYBPC1, MYH11, MYH14, MYL1, MYO19, MYSM1, NACA, NDUFS2, NEB, NFKBIL1, NIPA2, NLRP1, NOXA1, NPEPPS, NPL, NPR2, NQO2, NRL, NUCB2, NXPE3, OBSCN, OCIAD2, OSBPL9, OTUD5, PABIR3, PACRGL, PAK1, PALM2AKAP2, PATJ, PAXIP1, PDLIM5, PFAS, PHACTR4, PHPT1, PIGA, PLEKHM1, PMM2, POLG, POLR2F, POMGNT1, POMT2, PPFIA1, PPP6R3, PPRC1, PRKAG1, PVR, RAB30, RAB34, RAB3GAP1, RALGPS1, RAPH1, RASGRP2, RBCK1, RESF1, RGS3, RHBDD3, RIDA, RNFT1, RPAIN, RPE, RPS6KB1, RPS9, RWDD1, RXRG, RYR1, SAMD4A, SANBR, SAP130, SEC11A, SEMA3G, SEPTIN1, SERPINB6, SFI1, SIRT6, SLC25A19, SLC25A26, SLC25A28, SLC38A6, SLFN11, SMAD3, SMARCA2, SMNDC1, SNCG, SNU13, SNX6, SORBS1, SRA1, SREK1, STAMBP, STARD3, STK39, STRADA, SUZ12, TACC1, TAF1D, TAFAZZIN, TARBP2, TATDN3, TBC1D10A, TBC1D14, TBCEL, TCTN1, TEAD3, TESC, TEX30, TGIF1, THNSL2, THOC5, TMEM218, TMEM234, TMEM260, TMEM53, TMEM59, TMEM70, TMOD4, TNNT3, TNRC6A, TOM1L2, TRAF3, TRIM45, TRMT10B, TRPS1, TSLIG1, TSNARE1, TTN, TUT4, TXNL1, ULK3, UNC13B, UROD, USP31, USP54, USP6, VPS26C, WDR73, WNK1, XIAP, XRRA1, ZBTB20, ZEB1, ZNF140, ZNF30, ZNF302, ZNF317, ZNF337, ZNF419, ZNF436, ZNF480, ZNF567, ZNF568, ZNF786, ZNF846, ZNF875, ZNF880, ZNG1E
Column: 424_2026_3221_MOESM1_ESM.xlsx-0_05_IncLevel_D0-14-GeneID

Genes (295): ABLIM3, ACKR1, ADAMTS17, AGTRAP, AK2, AK9, AKAP8L, ALDOA, ANAPC16, AP1G1, AP4M1, APOC1, ASB3, ASL, ATAD3B, ATP1B4, ATXN2, BAZ2A, BIN1, BLCAP, BMP1, BTN3A2, C6orf136, CAMK2B, CAMTA1, CAPN7, CASP7, CBFA2T2, CBY1, CCNB1IP1, CD36, CDK5RAP3, CENPN, CEP250, CEP63, CEP85, CEPT1, CHD4, CHRNA1, CLEC2B, CLN6, CNOT3, COL4A4, CORO6, CREM, CTNND1, DBNL, DCAF8, DCXR, DDIT3, DDX20, DHRS4, DHX35, DLG2, DMGDH, DNAJB11, DNM2, DNMT1, DTNA, DTX3, DUS2, EAF2, ELN, ELP1, EME2, EMSY, EPB41L1, EPB41L2, EPS15L1, ERCC6L2, ERI3, ESRRG, ETNK1, EXOG, EYA1, FAM193A, FBRSL1, FBXO4, FBXW11, FER, FGGY, FKRP, FMR1, FNBP1, FRS2, FSD2, FUCA2, FUZ, FXYD1, G2E3, G3BP2, GCOM1, GLMP, GMPPA, GNPDA2, GOLGB1, GPSM2, GSN, HADH, HNRNPA2B1, HYKK, IDI1, IFFO1, IFITM1, IFRD2, IKZF2, IL32, INCA1, INTS8, IQSEC2, ITGB3BP, ITSN2, KCTD9, KDM8, KMT2C, KMT5C, KRABD3, KRIT1, KSR1, LBR, LILRB5, LNX1, LRPPRC, LY96, MACF1, MAGED2, MAN2A2, MAP4K1, MAPKAPK5, MARK4, MIX23, MKS1, MLF1, MMP24OS, MSI2, MSRB3, MTFP1, MTRF1, MYBPC1, MYH11, MYH14, MYL1, MYO19, MYSM1, NACA, NDUFS2, NEB, NFKBIL1, NIPA2, NLRP1, NOXA1, NPEPPS, NPL, NPR2, NQO2, NRL, NUCB2, NXPE3, OBSCN, OCIAD2, OSBPL9, OTUD5, PABIR3, PACRGL, PAK1, PALM2AKAP2, PATJ, PAXIP1, PDLIM5, PFAS, PHACTR4, PHPT1, PIGA, PLEKHM1, PMM2, POLG, POLR2F, POMGNT1, POMT2, PPFIA1, PPP6R3, PPRC1, PRKAG1, PVR, RAB30, RAB34, RAB3GAP1, RALGPS1, RAPH1, RASGRP2, RBCK1, RESF1, RGS3, RGS5, RHBDD3, RIDA, RNFT1, RPAIN, RPE, RPS6KB1, RPS9, RWDD1, RXRG, RYR1, SAMD4A, SANBR, SAP130, SEC11A, SEMA3G, SEPTIN1, SERPINB6, SFI1, SIRT6, SLC25A19, SLC25A26, SLC25A28, SLC38A6, SLFN11, SMAD3, SMARCA2, SMNDC1, SNCG, SNU13, SNX6, SORBS1, SRA1, SREK1, STAMBP, STARD3, STK39, STRADA, SUZ12, TACC1, TAF1D, TAFAZZIN, TARBP2, TATDN3, TBC1D10A, TBC1D14, TBCEL, TBCEL-TECTA, TCTN1, TEAD3, TESC, TEX30, TGIF1, THNSL2, THOC5, TMEM218, TMEM234, TMEM260, TMEM53, TMEM59, TMEM70, TMOD4, TNNT3, TNRC6A, TOM1L2, TRAF3, TRIM45, TRMT10B, TRPS1, TSLIG1, TSNARE1, TTN, TUT4, TXNL1, ULK3, UNC13B, UROD, USP31, USP54, USP6, VPS26C, WDR73, WNK1, XIAP, XRRA1, ZBTB20, ZEB1, ZNF140, ZNF30, ZNF302, ZNF317, ZNF337, ZNF419, ZNF436, ZNF480, ZNF567, ZNF568, ZNF786, ZNF846, ZNF875, ZNF880, ZNG1E
Column: 424_2026_3221_MOESM1_ESM.xlsx-0_05_IncLevel_D0-14-geneSymbol

Genes (110): ABLIM3, AKAP8L, ALDOA, C6orf136, CAMK2B, CAMTA1, CBY1, CDK5RAP3, CENPN, CEP63, CEPT1, CHD4, CHRNA1, CLN6, CNOT3, CORO6, CREM, DMGDH, DTNA, DTX3, EAF2, ELP1, EMSY, EPB41L1, EPB41L2, EXOG, EYA1, FBRSL1, FBXO4, FKRP, FMR1, FNBP1, FRS2, G2E3, G3BP2, GLMP, GMPPA, GNPDA2, GOLGB1, HADH, IFRD2, IKZF2, INCA1, ITGB3BP, KRIT1, MAN2A2, MAP4K1, MARK4, MTRF1, MYH14, MYO19, NACA, NDUFS2, NEB, NLRP1, OBSCN, PABIR3, PACRGL, PALM2AKAP2, PFAS, PHACTR4, PIGA, POLG, POLR2F, POMT2, PPP6R3, PPRC1, PVR, RAPH1, RESF1, RHBDD3, RPS6KB1, RWDD1, RXRG, SANBR, SAP130, SEPTIN1, SFI1, SLC25A26, SMARCA2, SNCG, SORBS1, STAMBP, STARD3, STK39, TARBP2, TATDN3, TBC1D10A, TEX30, THNSL2, TMEM260, TMEM53, TMOD4, TNNT3, TNRC6A, TOM1L2, TRMT10B, TSLIG1, TTN, TUT4, ZBTB20, ZNF30, ZNF317, ZNF337, ZNF419, ZNF567, ZNF568, ZNF786, ZNF846, ZNF880
Column: 424_2026_3221_MOESM1_ESM.xlsx-0_10_IncLevel_D0-14-GeneID

Genes (111): ABLIM3, AKAP8L, ALDOA, C6orf136, CAMK2B, CAMTA1, CBY1, CDK5RAP3, CENPN, CEP63, CEPT1, CHD4, CHRNA1, CLN6, CNOT3, CORO6, CREM, DMGDH, DTNA, DTX3, EAF2, ELP1, EMSY, EPB41L1, EPB41L2, EXOG, EYA1, FBRSL1, FBXO4, FKRP, FMR1, FNBP1, FRS2, G2E3, G3BP2, GLMP, GMPPA, GNPDA2, GOLGB1, HADH, IFRD2, IKZF2, INCA1, ITGB3BP, KRIT1, MAN2A2, MAP4K1, MARK4, MTRF1, MYH14, MYO19, NACA, NDUFS2, NEB, NLRP1, OBSCN, PABIR3, PACRGL, PALM2AKAP2, PFAS, PHACTR4, PIGA, POLG, POLR2F, POMT2, PPP6R3, PPRC1, PVR, RAPH1, RESF1, RGS5, RHBDD3, RPS6KB1, RWDD1, RXRG, SANBR, SAP130, SEPTIN1, SFI1, SLC25A26, SMARCA2, SNCG, SORBS1, STAMBP, STARD3, STK39, TARBP2, TATDN3, TBC1D10A, TEX30, THNSL2, TMEM260, TMEM53, TMOD4, TNNT3, TNRC6A, TOM1L2, TRMT10B, TSLIG1, TTN, TUT4, ZBTB20, ZNF30, ZNF317, ZNF337, ZNF419, ZNF567, ZNF568, ZNF786, ZNF846, ZNF880
Column: 424_2026_3221_MOESM1_ESM.xlsx-0_10_IncLevel_D0-14-geneSymbol

Paper: PMC13658325
